Paper: PMC13732062
Gene lists read by software from the paper's tables and supplementary files (Rummagene). Names were converted to human gene symbols, whatever the organism studied; row order is not kept.

Column: pnas.2621329123.sd01.xlsx-Proteins-Gene_Symbol
Genes (318): FLT1 KRT6A MST1R CREG1 FUCA1 TXNDC15 HSP90AB1 LRPAP1 COLEC12 HLA-A LGMN CACHD1 ARSB ECE1 CTSD MFAP3 MYO16 PLXNA3 KIT TM2D3 BSG CRLF1 HEXB IGF1R UGT8 PDIA3 PGAP1 KIAA0319L SSR2 STT3B ALCAM F2R CADM1 LAMA1 POFUT4 SLC39A14 ANTXR1 FUCA2 GLG1 SORCS1 NXPH4 GNPTG CALR3 SUSD1 PXDN NEO1 DSC2 CDC50A PLOD3 ITGA5 TPBG DGCR2 TPP1 PACC1 PCBP3 CD109 SORT1 ATP1B2 PPT1 FBN2 KRT10 FAT1 BTN2A1 LGALS3BP ITGB5 MAN2B1 GSTM2 EDEM3 SEMA3C NEU1 LNPEP ALB SORL1 GNS NCR3LG1 LAMC3 ITGA6 IL17RA DSG1 TMEM132E KRT14 KRT5 PTPRK ATP6AP1 B4GALT6 SGCB CNNM3 LRP2 ITGAV CERCAM GUSB S100A13 IGF2R LAMB2 LAMA3 GOLM1 CEMIP2 LRP10 SCAP ADAM10 HSPA13 SEMA4C TNFRSF1A CRIM1 XPNPEP1 CLSTN3 CTSA PLA2G15 ADAM9 ATP1B1 SSR1 WNT5A MET LRP1B MINPP1 PRCP TCTN1 UNC5C TTC17 VSIG10 CPD NLRX1 ARSG PLOD2 LRIG2 TPST2 TNFRSF11A PLAUR GAPDHS SLC3A2 UTS2 ADAM23 STT3A SUMF1 CLU MICA OXNAD1 PLOD1 POMT2 LAMA5 NPTX2 CHRNA5 TWSG1 ADAM15 CACNA2D1 MAN2A2 CD46 APMAP IGSF3 NPTX1 WNT5B LOXL3 FOXRED2 NPC1 TNFRSF21 ACVR2B DNASE2 EMILIN3 ATF6 SMO UTP14A LMF2 EMB UST TFRC CSE1L BTD MBTPS1 ODF2L NPTN ASAH1 IFNAR1 DCD C1QBP CD276 HYOU1 KIF20B LRP1 TAAR2 KPNB1 PGAP6 IFI30 TM9SF3 SLC25A6 ITGB1 TCTN2 ANKRD65 SLIT2 GSTM3 COL2A1 EMC1 NUP210 B4GALT3 INSR CHPF2 PSAP LAMC1 ATF6B SDAD1 FSTL1 SEMA4D CPXM1 EEF1A2 CHST12 LIFR PLBD2 DYNC1H1 LRIG3 TCTN3 GLA SEL1L TIMP1 SLC2A1 MAN2B2 PPT2 EFNA5 HEXA ITGA3 RNASET2 PLXND1 GLT8D1 B3GNT2 CGA TGFB1 IGSF9 FGFR1 ADAM17 CALR SEL1L3 ACP2 LAMP1 HLA-DPB1 MOGS KRT2 NRP1 PLXNA1 LAMP2 HLA-DPA1 SERPINF1 GLB1 CNNM2 CRTAP CPVL CAMK2A CSN2 GRN SULF2 PTK7 WNT11 KATNA1 GAA PLXNB2 NCSTN FKBP10 TM2D1 HLA-C ITGA1 POGLUT1 LIPA ATRN CLPTM1 HSP90B1 CLN5 SEMA4F DSG2 FGFR2 GBA1 POGLUT3 PTGFRN MYH3 M6PR ATP1B3 TENM3 SLC39A6 SGSH ARAP1 NAGLU FGFR3 CACNA2D2 CSN1S1 SCARB2 CNTN1 HS6ST2 NCLN RASGRP2 CLEC14A TMEM131 AGA P4HA2 SYPL1 PCDHB8 GSTP1 KRT1 EEF1G GGT7 JMJD8 GXYLT1 CD164 SLC15A4 LTBP1 MRC2 VWA1 PBXIP1 CNTNAP1 COL6A1 MEGF8 PIGS ENPP1 CLPTM1L TOR1AIP2 ENPP4 HSPA5 SCARB1 TSPAN3 RPN2 EGFR KRT9 TLN2
